Source: Rummagene, which extracts columns of genes from supplementary tables. Genes are given as human symbols even where the study used another organism, and not in the table's order.

Genes (5): ERBB2, BRAF, PIK3CA, TOP2A, PTEN
Column: ott-9-3997.nxml--Gene
Caption: HER2-positive adenocarcinoma that contained a PIK3CA gene mutation and was positive for PTEN expression (**Table 3**)  Tumor genetic testing results (metastatic pleura fluid)ERPRHER-2PIK3CAPTENTOP2AC-KITBRAF

Paper: PMC4936809
